Gene lists read by software from the paper's tables and supplementary files (Rummagene). Names were converted to human gene symbols, whatever the organism studied; row order is not kept.

Genes (2116): AAAS, AAR2, AARS2, AASS, AATF, ABCD3, ABCE1, ABCF1, ABCF2, ABHD12, ABHD14B, ABR, ABT1, ACAA1, ACACA, ACAD11, ACAD9, ACADM, ACADSB, ACAT1, ACIN1, ACLY, ACOT8, ACOT9, ACTA2, ACTB, ACTC1, ACTL6A, ACTR1A, ACTR2, ACTR3, ADAMTS1, ADAR, ADNP, ADRM1, AEBP2, AFG2A, AFG2B, AGAP1, AGAP3, AGK, AGL, AGPS, AGTPBP1, AHDC1, AHR, AIFM1, AIMP1, AIMP2, AIRIM, AK2, AKAP1, AKAP13, AKAP8, AKAP8L, AKR1B1, ALDH18A1, ALDH1B1, ALDH1L2, ALDH2, ALDH3A2, ALDH5A1, ALDH6A1, ALDH7A1, ALDH9A1, ALDOA, ALG1, ALG13, ALMS1, ALYREF, AMBRA1, AMER1, AMFR, AMOT, ANAPC1, ANAPC7, ANGEL2, ANK3, ANKHD1, ANKHD1-EIF4EBP3, ANKRD17, ANKRD28, ANKRD54, ANLN, ANXA5, AP1B1, AP1M1, AP2A1, AP2A2, AP2B1, AP2M1, AP3B1, AP3D1, APAF1, APBB1, APRT, AQR, ARAF, ARCN1, ARF1, ARF4, ARF5, ARFGEF1, ARHGAP19, ARHGAP39, ARHGEF17, ARHGEF2, ARHGEF40, ARID4A, ARID4B, ARL1, ARL8B, ARMC6, ARMC8, ARMCX5, ARRB2, ASCC2, ASCC3, ASH1L, ASH2L, ASNS, ASPH, ASPM, ATAD1, ATAD3A, ATAD3B, ATAD5, ATF7IP, ATIC, ATM, ATP1A1, ATP1B3, ATP2A2, ATP5F1A, ATP5F1B, ATP5F1C, ATP5IF1, ATP5PB, ATP5PD, ATP5PO, ATP6V1A, ATP6V1B1, ATP6V1H, ATR, ATXN10, AUP1, AURKB, B3GAT3, B4GAT1, BAG2, BAG3, BAG5, BAG6, BAHCC1, BAIAP2L1, BANF1, BAZ1A, BAZ1B, BBS1, BBX, BCAP31, BCAS2, BCCIP, BCKDHA, BCKDK, BCLAF1, BCOR, BCORL1, BIRC2, BIRC6, BLM, BLVRA, BMS1, BOLA2B, BOP1, BPTF, BRAT1, BRCA1, BRCA2, BRCC3, BRD4, BRD8, BRIP1, BRIX1, BRMS1, BSG, BTAF1, BTF3, BTF3L4, BUB1, BUB3, BZW1, C19orf25, C1QBP, C8orf33, CA2, CABIN1, CACYBP, CAD, CALM2, CALR, CAMK2D, CAMK2G, CAMSAP1, CAMSAP3, CAND1, CAND2, CANX, CAP1, CAPN1, CAPNS1, CAPZA1, CAPZA2, CAPZB, CASKIN2, CBLL1, CBS, CBX1, CBX2, CBX3, CBX4, CBX6, CBX8, CCAR1, CCAR2, CCDC47, CCDC59, CCDC8, CCDC88A, CCDC93, CCDC97, CCNT1, CCP110, CCT2, CCT3, CCT4, CCT5, CCT6A, CCT7, CCT8, CD2BP2, CDC20, CDC27, CDC37, CDC42, CDC42EP1, CDC45, CDC5L, CDC7, CDC73, CDCA2, CDCA8, CDK1, CDK12, CDK5, CDK5RAP1, CDK5RAP2, CDK9, CDKAL1, CDKN2A, CDS2, CDT1, CDYL, CEBPZ, CENPC, CENPH, CENPT, CEP131, CEP164, CEP170, CEP350, CEP43, CEP55, CEP57, CEP57L1, CEP78, CEP95, CEPT1, CERK, CERS2, CETN2, CETN3, CFL1, CHCHD2, CHD1L, CHD4, CHD6, CHD7, CHD8, CHEK1, CHERP, CHID1, CHPF, CHPF2, CHTF18, CIAO1, CIAO2B, CKAP2, CKAP5, CKB, CKMT1A, CLASP2, CLK3, CLN6, CLP1, CLPB, CLPTM1L, CLPX, CLTA, CLTC, CNKSR3, CNNM2, CNOT1, CNOT10, CNP, COG3, COMMD3-BMI1, COMMD4, COPA, COPB1, COPB2, COPE, COPG1, COPG2, COPS2, COPS6, COQ8A, COQ8B, CORO1B, CORO1C, CORO7-PAM16, COX11, COX5A, COX6B1, COXFA4, CPNE1, CPNE3, CPSF1, CPSF2, CPSF3, CPSF6, CPSF7, CPT1A, CPVL, CRAMP1, CRKL, CRTAP, CRTC2, CSE1L, CSNK1A1, CSNK1D, CSNK1E, CSNK2A1, CSNK2A2, CSNK2B, CSTB, CTBP1, CTBP2, CTDNEP1, CTH, CTNND1, CTPS1, CTR9, CTTN, CUL1, CUL7, CUTA, CWC27, CWF19L2, CXXC1, CYC1, CYFIP1, DALRD3, DAP3, DARS1, DARS2, DCAF10, DCAF5, DCAF7, DCAF8, DCP1A, DCP2, DCTN1, DCTN2, DCTPP1, DDA1, DDB1, DDHD2, DDX1, DDX10, DDX11, DDX17, DDX19A, DDX19B, DDX20, DDX21, DDX23, DDX24, DDX27, DDX39A, DDX39B, DDX3X, DDX41, DDX42, DDX46, DDX47, DDX5, DDX51, DDX52, DDX54, DDX6, DECR2, DEK, DENND11, DENND4A, DENND6A, DEPDC1, DEPDC1B, DGKE, DGKZ, DHCR24, DHCR7, DHX15, DHX16, DHX30, DHX33, DHX34, DHX36, DHX37, DHX38, DHX40, DHX8, DHX9, DIAPH3, DICER1, DIDO1, DIMT1, DIPK1B, DIS3, DKC1, DLAT, DLD, DLST, DMAC2, DMAP1, DNA2, DNAAF5, DNAJA1, DNAJA2, DNAJA3, DNAJB1, DNAJB11, DNAJB12, DNAJB2, DNAJB5, DNAJB6, DNAJC10, DNAJC16, DNAJC7, DNAJC8, DNM2, DNMT1, DNTTIP1, DNTTIP2, DOCK7, DPF2, DPM1, DPY30, DSCC1, DSG2, DSP, DTL, DTWD2, DUSP16, DYNC1H1, DYNC1I2, DYNC1LI1, DYNC1LI2, DYNC2I1, DYNC2I2, DYNLL1, DYNLL2, DYNLRB1, DYNLT1, DYRK1A, E2F7, EARS2, ECD, ECH1, ECHDC1, ECHS1, ECI1, ECI2, ECT2, EDC3, EDEM3, EEF1A1, EEF1A2, EEF1B2, EEF1D, EEF1G, EEF2, EEFSEC, EFTUD2, EHD1, EHMT1, EHMT2, EI24, EIF2B2, EIF2B3, EIF2B4, EIF2S1, EIF2S3, EIF3A, EIF3B, EIF3CL, EIF3D, EIF3E, EIF3F, EIF3G, EIF3H, EIF3I, EIF3L, EIF3M, EIF4A1, EIF4A3, EIF4B, EIF4E2, EIF4ENIF1, EIF4G1, EIF4G2, EIF5A, EIF5B, EIF6, ELAC2, ELAVL1, ELOA, ELOB, ELOC, ELP1, EMC1, EMD, EMSY, ENO1, EP400, EPB41L4B, EPB41L5, EPRS1, ERAL1, ERCC2, ERCC3, ERCC4, ERF, ERH, ERLIN2, ERP44, ESCO2, ESF1, ESPL1, ESS2, ESYT1, ESYT2, ETFA, EXOC1, EXOC2, EXOC4, EXOC7, EXOSC1, EXOSC10, EZH2, EZR, FAAP100, FAF2, FAHD2A, FAM117B, FAM120A, FAM120B, FAM193A, FAM199X, FANCA, FANCD2, FANCI, FAR1, FARS2, FARSA, FASN, FASTKD1, FASTKD3, FASTKD5, FBL, FBXL12, FBXO3, FBXO46, FBXO7, FDXR, FEN1, FHOD1, FIBP, FILIP1L, FIP1L1, FKBP4, FKBP8, FLII, FLNA, FLNB, FLNC, FOCAD, FOXC1, FOXF1, FOXG1, FOXK1, FOXK2, FOXRED1, FOXRED2, FPGS, FRG1, FTSJ1, FTSJ3, FUCA2, G3BP1, G3BP2, G6PD, GAK, GALK1, GANAB, GAPDH, GART, GATAD2A, GATAD2B, GATD3, GBA1, GBF1, GCAT, GCDH, GCN1, GDI2, GEMIN4, GEMIN5, GEMIN7, GET4, GFM1, GFM2, GFPT1, GGH, GGT7, GID8, GIGYF2, GIPC1, GLA, GLI3, GLO1, GLT8D1, GLUD1, GLYR1, GMPPA, GMPPB, GMPS, GNAS, GNB1, GNL1, GNL2, GNL3, GNL3L, GNPAT, GON4L, GOT2, GPATCH4, GPI, GPKOW, GPN1, GPN3, GPRASP2, GPS1, GRB2, GRHPR, GRK6, GRWD1, GSK3B, GSPT1, GSTP1, GTF2H1, GTF2I, GTF3C1, GTF3C2, GTF3C3, GTF3C4, GTF3C5, GTF3C6, GTPBP1, GTPBP3, GTPBP4, GTSE1, GUF1, GUSB, GYS1, H1-10, H1-3, H2AC18, H2AX, H2AZ1, H2BC18, H3-3B, H3C14, H3C7, H4C16, HACD3, HACL2, HADH, HADHA, HADHB, HASPIN, HAT1, HAUS1, HAUS2, HAUS4, HAUS6, HAUS7, HAUS8, HAX1, HBS1L, HCFC1, HDAC1, HDAC2, HDAC3, HDAC6, HDHD5, HDLBP, HEATR1, HECA, HELLS, HELZ, HERC2, HEXB, HGH1, HIBADH, HIGD1A, HIRA, HJURP, HK1, HK2, HLA-B, HLTF, HMG20B, HMGB1, HMGXB4, HNRNPA0, HNRNPA1, HNRNPA2B1, HNRNPA3, HNRNPAB, HNRNPC, HNRNPD, HNRNPDL, HNRNPF, HNRNPH1, HNRNPH2, HNRNPK, HNRNPL, HNRNPLL, HNRNPM, HNRNPR, HNRNPU, HNRNPUL1, HOOK1, HOXD13, HP1BP3, HPRT1, HPS6, HSD17B10, HSD17B12, HSD17B4, HSDL2, HSP90AA1, HSP90AB1, HSP90B1, HSPA14, HSPA1B, HSPA2, HSPA4, HSPA4L, HSPA6, HSPA8, HSPA9, HSPB1, HSPBP1, HSPD1, HSPH1, HTATSF1, HTT, HUWE1, HYOU1, IARS1, IARS2, ICE2, ICMT, IDH2, IDH3A, IDH3B, IDH3G, IFFO1, IFT172, IFT46, IFT74, IGF2BP1, IGF2R, IK, IKBKG, ILF2, ILF3, ILK, IMMT, IMPDH2, INCENP, ING1, ING2, INPPL1, INTS1, INTS11, INTS12, INTS14, INTS2, INTS3, INTS4, INTS5, INTS6, INTS9, IPO11, IPO13, IPO4, IPO5, IPO7, IPO8, IPO9, IQCB1, IQGAP1, IQGAP2, IQGAP3, IQSEC1, IQSEC2, IRAK1, IRF2BP1, IRS4, ISYNA1, ITPA, IWS1, JAK1, JMJD6, JPH1, JRK, KANSL2, KARS1, KAT2A, KAT5, KAT7, KATNA1, KATNB1, KCTD10, KDM1A, KDM3A, KDM3B, KDM4B, KHDRBS1, KHNYN, KHSRP, KIAA0586, KIAA0753, KIAA1586, KIAA1671, KIF11, KIF18A, KIF18B, KIF1B, KIF20B, KIF22, KIF23, KIF2C, KIF7, KIFBP, KIFC1, KIRREL1, KMT2A, KNL1, KNOP1, KPNA1, KPNA2, KPNA3, KPNA4, KPNA6, KPNB1, KSR1, L2HGDH, LAGE3, LAMTOR1, LAP3, LARP1, LARP4, LARP4B, LARS1, LARS2, LAS1L, LDHA, LDHB, LENG8, LGMN, LIMA1, LIN37, LIN54, LIN9, LLGL1, LLGL2, LMAN1, LMNA, LMNB1, LMNB2, LONP1, LONP2, LPCAT1, LPCAT4, LRIF1, LRPPRC, LRRC41, LRRC47, LRRC59, LSG1, LSM11, LSM12, LSM3, LTN1, LTV1, LUC7L2, LUC7L3, LUZP1, LYPLA1, MAD2L1, MADD, MAEA, MAGED1, MAGED2, MAGED4, MAGOH, MAP1B, MAP1S, MAP2K2, MAP2K3, MAP2K7, MAP4, MAP4K4, MAP7, MAP7D1, MAP7D2, MAP7D3, MAPK8IP2, MAPKAP1, MAPRE2, MARK1, MARK2, MARK3, MAST3, MASTL, MATR3, MBD3, MCCC2, MCM10, MCM3, MCM3AP, MCM4, MCM5, MCM6, MCM7, MCM8, MCM9, MCMBP, MCRS1, MDH2, MDN1, ME1, MED1, MED12, MED14, MED17, MED27, MED29, MED9, MELK, MEPCE, METTL13, METTL15, MFAP1, MFN2, MGA, MICOS13, MICU1, MICU2, MIF, MIS18A, MIS18BP1, MKI67, MLF1, MLF2, MLLT11, MLST8, MMS19, MOGS, MORC2, MORC4, MOV10, MPHOSPH10, MPHOSPH8, MPRIP, MRE11, MRPL10, MRPL12, MRPL14, MRPL21, MRPL22, MRPL27, MRPL37, MRPL4, MRPL41, MRPL46, MRPL47, MRPL50, MRPL53, MRPS16, MRPS17, MRPS18B, MRPS2, MRPS22, MRPS25, MRPS26, MRPS27, MRPS31, MRPS34, MRPS35, MRPS5, MRPS6, MRPS9, MSH2, MSH3, MSH6, MSI1, MSL1, MT-ATP8, MT-CO2, MTA1, MTA2, MTBP, MTCH2, MTCL2, MTFR1L, MTHFD1, MTHFD1L, MTHFD2, MTMR1, MTO1, MTPAP, MTR, MTREX, MTUS1, MTX2, MYBBP1A, MYBL2, MYCBP, MYCBP2, MYH10, MYH14, MYH9, MYL12B, MYL6, MYL6B, MYO1B, MYO1C, MYO1D, MYO5A, MYO6, MYO9A, MYO9B, MZT2B, NAA10, NAA15, NACA, NAMPT, NAP1L1, NAP1L4, NARS1, NASP, NAT10, NAV1, NBR1, NCAPD2, NCAPD3, NCAPG, NCAPG2, NCAPH, NCAPH2, NCBP1, NCDN, NCLN, NCOR1, NDUFA5, NDUFA9, NDUFB10, NDUFB4, NDUFS1, NDUFS2, NDUFS3, NDUFV1, NEDD8, NEFM, NEK4, NEK7, NELFA, NELFCD, NELFE, NET1, NEURL4, NF1, NFKBIL1, NFRKB, NFS1, NFXL1, NHP2, NIPSNAP1, NIPSNAP2, NISCH, NKAP, NKRF, NMD3, NME1-NME2, NMT1, NOA1, NOC3L, NOC4L, NOL10, NOL9, NOM1, NOMO2, NONO, NOP53, NOP56, NOP58, NOP9, NOSIP, NPAT, NPEPPS, NPLOC4, NPM1, NPM3, NR2F1, NR2F2, NSF, NSMCE2, NSMCE3, NSMCE4A, NSUN2, NSUN5, NSUN6, NT5DC2, NTPCR, NUBP2, NUBPL, NUCKS1, NUCLEOLIN, NUDT21, NUDT5, NUFIP1, NUMA1, NUP107, NUP133, NUP153, NUP155, NUP160, NUP188, NUP205, NUP210, NUP214, NUP50, NUP88, NUP93, NUP98, NVL, NXF1, OAT, OBI1, OBSL1, OFD1, OGDH, OGT, OLA1, OPA1, ORC1, ORC3, ORC4, OS9, OSBPL11, OSBPL8, OSGEP, OTUB1, P3H1, P3H4, P4HA1, P4HA2, P4HB, PA2G4, PABPC1, PABPC3, PABPC4, PACS1, PAF1, PAICS, PANK4, PARK7, PARP1, PARS2, PAXBP1, PAXIP1, PBRM1, PBXIP1, PC, PCBP1, PCBP2, PCF11, PCID2, PCM1, PCMT1, PCNA, PCYT1A, PDCD11, PDCD2, PDCD2L, PDE12, PDE4D, PDHA1, PDHB, PDIA6, PDK1, PDLIM5, PDLIM7, PDS5A, PDS5B, PDXDC1, PDZD11, PELO, PELP1, PES1, PEX1, PEX6, PFAS, PFKL, PFN1, PGAM1, PGAM5, PGK1, PGM3, PGRMC1, PHB1, PHB2, PHC2, PHETA1, PHF3, PHF6, PHF8, PHGDH, PHLDB3, PI4KA, PIGT, PIGX, PIH1D1, PIK3R1, PIK3R2, PIK3R4, PIP4K2C, PIP4P1, PIP5K1A, PITRM1, PITX1, PITX2, PKM, PKN2, PKP2, PLCH1, PLD1, PLD2, PLEC, PLEKHA5, PLEKHG4, PLEKHH3, PLK1, PLOD1, PLOD3, PLRG1, PLS3, PML, PNKD, PNN, PNO1, PNP, PNPLA6, POLA1, POLA2, POLD1, POLD2, POLD3, POLDIP2, POLDIP3, POLE, POLE2, POLE3, POLE4, POLQ, POLR1A, POLR1B, POLR1C, POLR1E, POLR1G, POLR2A, POLR2B, POLR2C, POLR2E, POLR2G, POLR2J3, POLR3A, POLR3B, POLR3C, POLRMT, POP1, POP4, POP7, POR, PPHLN1, PPIA, PPIB, PPIF, PPIH, PPIL2, PPM1F, PPM1G, PPOX, PPP1CA, PPP1CB, PPP1R12A, PPP1R7, PPP2CA, PPP2R1A, PPP2R2A, PPP2R5D, PPP4C, PPP6C, PPP6R1, PPP6R3, PPT1, PQBP1, PRC1, PRCC, PRDX1, PRDX2, PRDX3, PRDX5, PRDX6, PREB, PRIM2, PRKACA, PRKAG1, PRKAR1A, PRKAR2A, PRKCI, PRKCSH, PRKD2, PRKDC, PRMT2IP, PRMT5, PRPF19, PRPF3, PRPF31, PRPF38A, PRPF39, PRPF4, PRPF40A, PRPF6, PRPF8, PRPS1, PRR12, PRR14, PRR14L, PRR5, PRRC2A, PRRC2C, PSAT1, PSIP1, PSMA1, PSMA2, PSMA3, PSMA4, PSMA5, PSMA7, PSMB1, PSMB2, PSMB4, PSMB5, PSMB7, PSMC1, PSMC2, PSMC3, PSMC4, PSMC5, PSMC6, PSMD1, PSMD10, PSMD11, PSMD12, PSMD13, PSMD14, PSMD2, PSMD3, PSMD4, PSMD6, PSMD7, PSMD8, PSME3, PTBP1, PTCD3, PTDSS1, PTOV1, PTPMT1, PTPN13, PTPN14, PTRH1, PUF60, PYCR1, PYCR2, PYGL, QPCTL, QRICH1, QTRT2, RAB11FIP1, RAB11FIP2, RAB11FIP5, RAB1B, RAB3GAP1, RABL3, RACGAP1, RACK1, RAD17, RAD23B, RAD50, RAD51, RAD51B, RAD54L2, RADX, RAE1, RAF1, RALY, RAN, RANBP1, RANBP10, RANBP2, RANBP9, RANGAP1, RAPGEF6, RARS1, RARS2, RAVER1, RBBP4, RBBP7, RBFA, RBFOX2, RBM14, RBM15, RBM23, RBM25, RBM26, RBM27, RBM28, RBM34, RBM39, RBM42, RBMX, RBPMS, RCC1, RCC2, RCL1, RCN2, RECQL4, RFC1, RFC2, RFC3, RFC4, RFC5, RFWD3, RHOA, RHOT2, RICTOR, RIF1, RIOK1, RLIM, RMND5A, RNASEH2A, RNF10, RNF126, RNF138, RNF2, RNF20, RNF213, RNF40, RNF41, RNH1, RNPS1, RO60, RPA1, RPA2, RPA3, RPAP1, RPF2, RPL10, RPL10A, RPL11, RPL12, RPL13, RPL13A, RPL14, RPL15, RPL17, RPL18, RPL18A, RPL19, RPL21, RPL22, RPL22L1, RPL23, RPL24, RPL26, RPL27, RPL27A, RPL28, RPL29, RPL3, RPL30, RPL32, RPL35, RPL37A, RPL38, RPL4, RPL5, RPL6, RPL7, RPL7A, RPL7L1, RPL8, RPL9, RPLP0, RPLP1, RPLP2, RPN1, RPN2, RPP30, RPRD2, RPS10, RPS11, RPS12, RPS13, RPS14, RPS15, RPS15A, RPS16, RPS17, RPS18, RPS19, RPS2, RPS20, RPS23, RPS24, RPS25, RPS26, RPS27, RPS27A, RPS27L, RPS28, RPS3, RPS3A, RPS4X, RPS5, RPS6, RPS6KA1, RPS7, RPS8, RPS9, RPSA, RRBP1, RRM1, RRP12, RRP1B, RSAD1, RSBN1L, RSL1D1, RSU1, RTCB, RTEL1, RTRAF, RUSF1, RUVBL1, RUVBL2, S100A11, S100A7, S100A9, SAC3D1, SACK1H, SACM1L, SAE1, SALL2, SAMD1, SAMHD1, SAP130, SAP30, SAP30L, SARS2, SART1, SART3, SAV1, SBF1, SBF2, SBNO1, SCAF1, SCFD1, SCML2, SCNM1, SCO2, SCRIB, SDF2L1, SDF4, SDHA, SDHB, SEC13, SEC16A, SEC23A, SEC24A, SEC24B, SEC24C, SEC31A, SEC61A1, SEC61A2, SECISBP2L, SEL1L, SENP1, SENP3, SENP6, SERAC1, SERBP1, SERPINH1, SET, SETD2, SETD5, SETDB1, SETX, SF1, SF3A1, SF3A2, SF3A3, SF3B1, SF3B2, SF3B3, SF3B4, SF3B6, SFPQ, SFXN4, SGO2, SH3BP4, SHCBP1, SHKBP1, SHMT1, SHMT2, SHPRH, SIMC1, SIN3A, SIN3B, SINHCAF, SIPA1L2, SKIC2, SKIC3, SKIC8, SKP1, SKP2, SLBP, SLC1A1, SLC1A5, SLC25A1, SLC25A10, SLC25A11, SLC25A12, SLC25A13, SLC25A22, SLC25A26, SLC25A3, SLC25A30, SLC25A5, SLC25A6, SLC30A9, SLC35E1, SLC3A2, SLC4A1AP, SLIRP, SLIT2, SLU7, SLX4, SLX9, SMARCA1, SMARCA4, SMARCA5, SMARCAD1, SMARCB1, SMARCC1, SMARCD1, SMARCD2, SMARCE1, SMC1A, SMC2, SMC3, SMC4, SMC5, SMC6, SMCHD1, SMG7, SMG8, SMN2, SMTN, SMU1, SNAP47, SNAPC1, SNAPC3, SNAPC4, SND1, SNRNP200, SNRNP40, SNRNP70, SNRPA, SNRPA1, SNRPB, SNRPB2, SNRPC, SNRPD1, SNRPD2, SNRPD3, SNRPE, SNRPF, SNW1, SNX18, SNX9, SON, SP2, SPAG9, SPART, SPATS2L, SPC24, SPEN, SPICE1, SPNS1, SPOUT1, SPTAN1, SPTBN1, SPTLC1, SPTLC2, SPTY2D1, SQSTM1, SRGAP2, SRP68, SRP9, SRPRB, SRRM1, SRRM2, SRRT, SRSF10, SRSF3, SRSF9, SSB, SSBP1, SSR1, SSR3, SSR4, SSRP1, STAG2, STARD3NL, STAT3, STAU1, STIP1, STK11IP, STK39, STK4, STMN1, STOML2, STRAP, STRN, STUB1, SUB1, SUCLA2, SUCLG1, SUCLG2, SUDS3, SUGP2, SUGT1, SULF2, SUN2, SUPT16H, SUPT20H, SUPT6H, SWT1, SYMPK, SYNCRIP, SYNE2, TADA2B, TADA3, TAF1, TAF10, TAF1C, TAF2, TAF6, TAF6L, TAF7, TAF9B, TAGLN2, TANGO6, TARDBP, TARS1, TARS2, TASOR, TATDN2, TBC1D10B, TBC1D15, TBC1D2B, TBC1D4, TBC1D9B, TBCD, TBL1XR1, TBL2, TCAF1, TCERG1, TCF25, TCF7, TCOF1, TCP1, TECR, TELO2, TERF2, TERF2IP, TET1, TFB2M, TFDP1, TFIP11, TGS1, THAP4, THOC1, THOC2, THOC3, THOC5, THOC6, THRAP3, THTPA, TIAM1, TICRR, TIGD5, TIMELESS, TIMM23, TIMM50, TIPRL, TK1, TKT, TLE4, TLK1, TM9SF3, TMA16, TMCO1, TMED10, TMEM11, TMEM131, TMEM131L, TMEM165, TMEM209, TMEM263, TMEM33, TMEM43, TMOD3, TMPO, TMX3, TNPO1, TNPO3, TNRC18, TOLLIP, TOM1, TOMM22, TOMM70, TOP2A, TOP2B, TOP3A, TOR1AIP2, TP53, TP73, TPI1, TPP1, TPR, TPX2, TRA2B, TRABD, TRAFD1, TRAM1, TRAP1, TRAPPC8, TRIM27, TRIM28, TRIM32, TRIM37, TRIP12, TRIP13, TRIP6, TRMT10C, TRMT112, TRMT1L, TRMT2A, TRMT44, TRMT6, TRO, TRPT1, TRRAP, TSC2, TSEN34, TSEN54, TSNAX, TSPYL1, TSPYL2, TSR1, TSSC4, TTC27, TTC3, TTC4, TTF2, TTK, TUBA1A, TUBA1C, TUBA4A, TUBAL3, TUBB, TUBB2A, TUBB3, TUBB4A, TUBB4B, TUBB6, TUBB8, TUBG1, TUBGCP2, TUBGCP3, TUFM, TXN, TXNDC5, TXNRD1, TYK2, U2AF1, U2AF2, U2SURP, UBAC2, UBE2G2, UBE2S, UBE3C, UBN1, UBN2, UBR2, UBR4, UBR5, UBTF, UBXN1, UBXN4, UCK2, UGGT1, UGGT2, ULK3, UMPS, UNC45A, UPF1, UQCRC2, URB1, USP1, USP10, USP11, USP16, USP19, USP22, USP33, USP39, USP5, USP54, USP7, USP9X, UTP11, UTP14A, UTP15, UTP18, UTP4, UTRN, VAPA, VAPB, VARS1, VAT1, VBP1, VCL, VCP, VIM, VIRMA, VMP1, VPS11, VPS13A, VPS33A, VPS4A, VPS4B, VPS52, VPS53, VWA8, WAPL, WARS1, WASHC2C, WBP11, WDHD1, WDR11, WDR20, WDR26, WDR3, WDR33, WDR36, WDR48, WDR5, WDR55, WDR59, WDR6, WDR62, WDR7, WDR73, WDR75, WDR76, WDR77, WDR82, WIZ, WNK1, WRAP53, WRN, WRNIP1, WT1, WTAP, WWP1, WWP2, XAB2, XPC, XPO1, XPO4, XPO5, XPOT, XRCC3, XRCC5, XRCC6, XRN1, XRN2, YARS1, YBEY, YBX1, YBX3, YEATS2, YEATS4, YME1L1, YTHDC2, YTHDF2, YWHAB, YWHAE, YWHAG, YWHAQ, YWHAZ, YY1AP1, ZBED5, ZBTB33, ZC3H11A, ZC3H18, ZC3H3, ZC3HAV1, ZC3HC1, ZFC3H1, ZFP36L1, ZFPM1, ZFYVE26, ZKSCAN1, ZKSCAN8, ZMYM1, ZMYM3, ZNF100, ZNF195, ZNF212, ZNF226, ZNF24, ZNF281, ZNF318, ZNF324, ZNF430, ZNF451, ZNF460, ZNF503, ZNF512, ZNF566, ZNF574, ZNF589, ZNF592, ZNF629, ZNF638, ZNF644, ZNF655, ZNF704, ZNF746, ZNF805, ZNF81, ZNF92, ZNHIT3, ZNHIT6, ZWINT, ZXDC, ZZEF1
Column: pone.0259128.s010.xlsx-BRMS1_wt-Unnamed_0; pone.0259128.s010.xlsx-BRMS1_wt-Unnamed_34
Caption: tag alone. A total of 15 purifications were completed and 5085 prey proteins identified (**S1 File**)  (XLSX)  Click here for additional data file

Genes (1832): AAAS, AAR2, AASS, AATF, ABCD3, ABCE1, ABCF1, ABCF2, ABHD14B, ABT1, ACAD11, ACADM, ACADSB, ACAT1, ACLY, ACOT8, ACOT9, ACTA2, ACTB, ACTC1, ACTL6A, ACTR1A, ACTR2, ACTR3, ADAR, ADNP, ADRM1, AFG2A, AFG2B, AGAP1, AGAP3, AGK, AHDC1, AHR, AHSA1, AIFM1, AIMP1, AIMP2, AK2, AKAP13, AKAP8, AKAP8L, AKR1B1, ALDH18A1, ALDH1B1, ALDH1L2, ALDH2, ALDH3A2, ALDH9A1, ALDOA, ALG13, ALMS1, ALYREF, AMBRA1, AMFR, AMOT, ANAPC1, ANAPC7, ANGEL2, ANK3, ANKHD1, ANKHD1-EIF4EBP3, ANKRD17, ANKRD28, ANLN, ANXA5, AP1B1, AP2A1, AP2A2, AP2B1, AP2M1, AP3B1, AP3D1, AQR, ARAF, ARCN1, ARF1, ARF4, ARFGEF1, ARHGAP19, ARHGAP39, ARHGDIA, ARHGEF2, ARHGEF40, ARID4A, ARID4B, ARL1, ARMC6, ARMCX5, ARRB2, ASCC2, ASCC3, ASH1L, ASH2L, ASNS, ASPH, ASPM, ATAD1, ATAD3A, ATAD3B, ATAD5, ATF7IP, ATM, ATP1A1, ATP1B3, ATP2A2, ATP5F1A, ATP5F1B, ATP5F1C, ATP5IF1, ATP5PB, ATP5PD, ATP5PF, ATP5PO, ATP6V1A, ATP6V1B2, ATP6V1H, ATXN10, AUP1, AURKB, B3GAT3, BACC1, BAG2, BAG3, BAG5, BAG6, BAHCC1, BANF1, BAZ1A, BBS1, BBX, BCAS2, BCCIP, BCKDHA, BCKDK, BCLAF1, BCOR, BCORL1, BIRC2, BIRC6, BLM, BLVRA, BMS1, BPTF, BRAT1, BRCA1, BRCA2, BRD4, BRD8, BRMS1, BSG, BTAF1, BTF3, BTF3L4, BUB1, BUB3, BZW1, C1QBP, C8orf33, CABIN1, CACYBP, CAD, CALM2, CALU, CAMK2D, CAMK2G, CAMSAP1, CAMSAP3, CAND1, CAND2, CANX, CAP1, CAPN1, CAPNS1, CAPZA1, CAPZB, CASP2, CBS, CBX1, CBX2, CBX3, CBX4, CBX6, CCAR2, CCDC47, CCDC59, CCDC8, CCDC88A, CCDC93, CCDC97, CCNT1, CCP110, CCT2, CCT3, CCT4, CCT5, CCT6A, CCT7, CCT8, CD2BP2, CDC20, CDC27, CDC37, CDC42, CDC42EP1, CDC45, CDC5L, CDC7, CDC73, CDCA2, CDCA8, CDK1, CDK12, CDK5, CDK5RAP1, CDK5RAP2, CDK9, CDKAL1, CDKN2A, CDS2, CDT1, CDYL, CEBPZ, CENPH, CENPT, CEP131, CEP164, CEP170, CEP350, CEP43, CEP55, CEP57, CEP57L1, CEP78, CEP95, CEPT1, CERS2, CETN2, CETN3, CFAP20, CFL1, CHAF1B, CHCHD2, CHD1L, CHD4, CHD7, CHD8, CHORDC1, CHPF, CHPF2, CHTF18, CIAO1, CKAP2, CKAP5, CKB, CKMT1A, CLASP2, CLN6, CLP1, CLPB, CLPTM1L, CLPX, CLTA, CLTC, CNKSR3, CNOT1, CNOT10, CNP, COMMD3-BMI1, COPA, COPB1, COPB2, COPE, COPG1, COPG2, COQ8A, COQ8B, CORO1B, CORO1C, CORO7-PAM16, COX5A, COXFA4, CPNE1, CPNE3, CPOX, CPSF1, CPSF2, CPSF3, CPSF6, CPSF7, CPT1A, CPVL, CRKL, CRTAP, CRTC2, CSE1L, CSNK1A1, CSNK1D, CSNK1E, CSNK2A1, CSNK2A2, CSNK2B, CSTB, CTBP1, CTNNA1, CTNND1, CTPS1, CTR9, CTTN, CUTA, CWC27, CWF19L2, CXXC1, CYC1, CYFIP1, DAP3, DARS1, DARS2, DCAF10, DCAF7, DCAF8, DCP1A, DCTN1, DCTN2, DCTPP1, DDA1, DDB1, DDHD2, DDX1, DDX11, DDX17, DDX20, DDX21, DDX23, DDX24, DDX39A, DDX39B, DDX3X, DDX41, DDX42, DDX46, DDX47, DDX5, DDX51, DDX52, DDX54, DDX56, DDX6, DEK, DENND11, DEPDC1B, DGKE, DGKZ, DHCR24, DHCR7, DHFR, DHX15, DHX16, DHX30, DHX34, DHX37, DHX38, DHX40, DHX9, DIAPH3, DIDO1, DIMT1, DIS3, DKC1, DLAT, DLD, DLST, DMAP1, DNA2, DNAAF5, DNAJA1, DNAJA2, DNAJA3, DNAJB1, DNAJB11, DNAJB12, DNAJB2, DNAJB6, DNAJC10, DNAJC16, DNAJC7, DNAJC8, DNM2, DNMT1, DNTTIP1, DNTTIP2, DOCK7, DPF2, DPM1, DPY30, DRG1, DSP, DTWD2, DUT, DYNC1H1, DYNC1I2, DYNC1LI1, DYNC1LI2, DYNC2I1, DYNC2I2, DYNLL1, DYNLRB1, DYNLT1, EARS2, EBNA1BP2, ECD, ECH1, ECHDC1, ECHS1, ECI1, ECI2, ECT2, EDC3, EDEM3, EEF1A1, EEF1A2, EEF1B2, EEF1D, EEF1G, EEF2, EEFSEC, EFTUD2, EHMT1, EHMT2, EIF2B2, EIF2B3, EIF2B4, EIF2S1, EIF2S3, EIF3A, EIF3B, EIF3CL, EIF3D, EIF3E, EIF3F, EIF3G, EIF3H, EIF3I, EIF3L, EIF4A1, EIF4A3, EIF4B, EIF4ENIF1, EIF4G1, EIF4G2, EIF4H, EIF5A, EIF5B, EIF6, ELAC2, ELAVL1, ELOA, ELOB, ELOC, ELP1, EMC1, EMD, ENO1, EP400, EPB41L4B, EPB41L5, EPRS1, ERAL1, ERCC2, ERCC3, ERF, ERH, ERLIN2, ESCO2, ESF1, ESS2, ESYT1, ESYT2, ETFA, ETFB, EXOC1, EXOC4, EXOSC1, EXOSC10, EZH2, EZR, FAAP100, FAF2, FAHD2A, FAM120A, FAM193A, FANCD2, FANCI, FARSA, FASN, FASTKD5, FAU, FBL, FBXL12, FBXO3, FBXO46, FDXR, FEN1, FHOD1, FIBP, FIP1L1, FKBP4, FKBP8, FLII, FLNA, FLNB, FLNC, FN3KRP, FOXC1, FOXG1, FOXK1, FOXK2, FRG1, FTSJ1, FUS, G3BP1, G3BP2, G6PD, GALK1, GANAB, GAPDH, GART, GATAD2A, GATAD2B, GBF1, GCAT, GCDH, GCN1, GDI2, GEMIN4, GEMIN5, GEMIN7, GET4, GFM2, GFPT1, GGH, GID8, GIGYF2, GIPC1, GLI3, GLO1, GLT8D1, GLUD1, GLYR1, GMPPA, GMPS, GNAS, GNB1, GNL1, GNL2, GNL3, GNL3L, GON4L, GOT2, GPATCH4, GPI, GPKOW, GPN1, GPN3, GPRASP2, GPS1, GRB2, GRHPR, GRWD1, GSK3B, GSTP1, GTF2F1, GTF2H1, GTF2H2, GTF2H2C, GTF2I, GTF3C1, GTF3C2, GTF3C3, GTF3C4, GTF3C5, GTF3C6, GTPBP1, GTPBP3, GTPBP4, GTSE1, GUF1, GYS1, H1-3, H2AC18, H2AX, H2AZ1, H2BC11, H2BC12, H2BC17, H2BC18, H3-3B, H3C14, H3C7, H4C16, HACD3, HACL2, HADH, HADHA, HADHB, HASPIN, HAT1, HAUS1, HAUS2, HAUS6, HAUS7, HAUS8, HAX1, HBS1L, HCFC1, HDAC1, HDAC2, HDHD5, HDLBP, HEATR1, HECA, HECTD1, HELLS, HELZ, HERC2, HIGD1A, HJURP, HK1, HK2, HLA-B, HLTF, HMGB1, HMGB2, HMGB3, HNRNPA0, HNRNPA1, HNRNPA2B1, HNRNPA3, HNRNPAB, HNRNPC, HNRNPD, HNRNPDL, HNRNPF, HNRNPH1, HNRNPH2, HNRNPK, HNRNPL, HNRNPLL, HNRNPM, HNRNPR, HNRNPU, HNRNPUL1, HOOK1, HOXD13, HPRT1, HPS6, HSD17B10, HSD17B12, HSD17B4, HSDL2, HSP90AA1, HSP90AB1, HSP90B1, HSPA14, HSPA1B, HSPA2, HSPA4, HSPA4L, HSPA6, HSPA8, HSPA9, HSPB1, HSPBP1, HSPD1, HSPE1, HSPH1, HTATSF1, HTT, HUWE1, HYOU1, IARS1, IARS2, ICMT, IDH2, IDH3A, IDH3B, IDH3G, IFFO1, IFT172, IFT74, IGF2BP1, IGF2R, IK, ILF2, ILF3, ILK, ILKAP, IMMT, IMPDH2, INCENP, ING1, ING2, INTS1, INTS12, INTS3, INTS5, INTS6, IPO11, IPO4, IPO5, IPO7, IPO8, IPO9, IQCB1, IQGAP1, IQGAP2, IQGAP3, IQSEC1, IQSEC2, IRAK1, IRF2BP1, IRS4, ISYNA1, ITCH, ITPA, IWS1, JAK1, JMJD6, JPH1, KANSL2, KARS1, KAT5, KATNA1, KATNB1, KCTD10, KDM1A, KDM3B, KDM4B, KHDRBS1, KHSRP, KIAA0586, KIAA0753, KIAA1671, KIF11, KIF18A, KIF18B, KIF1B, KIF20B, KIF22, KIF23, KIF2C, KIF5B, KIF7, KIFBP, KIFC1, KIRREL1, KLC1, KMT2A, KNL1, KNOP1, KPNA1, KPNA2, KPNA3, KPNA4, KPNA6, KPNB1, KRT6C, KSR1, L2HGDH, LAMTOR1, LARP1, LARP4, LARP4B, LARS1, LARS2, LAS1L, LDHA, LDHB, LENG8, LGMN, LIMA1, LIN37, LIN9, LLGL1, LMAN1, LMNA, LMNB1, LMNB2, LONP1, LONP2, LPCAT1, LRPPRC, LRRC41, LRRC47, LRRC59, LSG1, LSM11, LSM12, LTN1, LTV1, LUC7L2, LUC7L3, LUZP1, MAD1L1, MAD2L1, MADD, MAEA, MAGED1, MAGED2, MAGED4, MAGOH, MAP1B, MAP2K2, MAP2K3, MAP2K7, MAP4, MAP4K4, MAP7, MAP7D1, MAP7D2, MAP7D3, MAPKAP1, MAPRE1, MAPRE2, MARK1, MARK2, MARK3, MATR3, MBD3, MCCC2, MCM10, MCM3, MCM3AP, MCM4, MCM5, MCM6, MCM7, MCM8, MCM9, MCMBP, MCRS1, MDH2, MDN1, MED1, MED12, MED14, MED27, MELK, METTL13, METTL15, MFAP1, MFN2, MGA, MICOS13, MICU1, MICU2, MIF, MIS18BP1, MKI67, MLF1, MLF2, MLLT11, MLST8, MMS19, MOGS, MORC4, MPHOSPH10, MRE11, MRPL10, MRPL12, MRPL16, MRPL21, MRPL22, MRPL37, MRPL4, MRPL41, MRPL46, MRPL50, MRPL53, MRPS15, MRPS16, MRPS17, MRPS18B, MRPS22, MRPS26, MRPS27, MRPS31, MRPS34, MRPS35, MRPS5, MRPS6, MRPS9, MSH2, MSH6, MSI1, MSN, MT-CO2, MTA1, MTA2, MTBP, MTCH2, MTCL2, MTFR1L, MTHFD1, MTHFD1L, MTHFD2, MTMR1, MTO1, MTPAP, MTR, MTREX, MTX2, MYBBP1A, MYBL2, MYCBP, MYCBP2, MYH10, MYH14, MYH9, MYL12B, MYL6, MYO1B, MYO1C, MYO1D, MYO5A, MYO6, MYO9A, MYO9B, MZT2B, NAA10, NAA15, NACA, NAMPT, NAP1L1, NAP1L4, NARS1, NASP, NAT10, NAV1, NBR1, NCAPD2, NCAPD3, NCAPG2, NCAPH, NCAPH2, NCOR1, NDUFA5, NDUFA9, NDUFB10, NDUFB4, NDUFS1, NDUFS2, NDUFS3, NEK4, NELFA, NELFCD, NELFE, NET1, NEURL4, NF1, NFRKB, NFXL1, NHP2, NIPSNAP1, NIPSNAP2, NISCH, NKAP, NKRF, NME1-NME2, NMT1, NOA1, NOC3L, NOC4L, NOL10, NOL9, NOM1, NOMO2, NONO, NOP2, NOP53, NOP56, NOP58, NOP9, NOSIP, NPEPPS, NPM1, NPM3, NR2F1, NR2F2, NSF, NSMCE4A, NSUN2, NSUN5, NT5DC2, NTPCR, NUBP2, NUBPL, NUCKS1, NUCLEOLIN, NUDC, NUDT21, NUFIP1, NUMA1, NUP107, NUP133, NUP153, NUP155, NUP160, NUP188, NUP205, NUP210, NUP214, NUP50, NUP93, NUP98, NVL, NXF1, OAT, OBI1, OBSL1, OFD1, OGDH, OGT, OPA1, ORC1, ORC3, ORC4, OSBPL11, OSBPL8, OSGEP, OTUB1, P3H1, P4HA1, P4HA2, P4HB, PA2G4, PABPC1, PABPC3, PABPC4, PAF1, PAICS, PARK7, PARP1, PARS2, PAXBP1, PBRM1, PBXIP1, PC, PCBP1, PCBP2, PCID2, PCM1, PCMT1, PCNA, PCYT1A, PDCD11, PDCD2, PDE12, PDHA1, PDHB, PDIA3, PDIA4, PDIA6, PDK1, PDLIM5, PDLIM7, PDS5A, PDZD11, PELO, PELP1, PES1, PEX1, PEX19, PFAS, PFKL, PFKM, PFKP, PFN1, PGAM1, PGAM5, PGK1, PGM3, PGRMC1, PHB1, PHB2, PHC2, PHF3, PHF6, PHF8, PHGDH, PHLDB3, PI4KA, PIGT, PIH1D1, PIK3R1, PIK3R2, PIN1, PIP4K2C, PIP4P1, PIP5K1A, PITRM1, PITX2, PKM, PKN2, PKP2, PLCH1, PLD1, PLD2, PLEC, PLEKHA5, PLEKHG4, PLEKHH3, PLK1, PLOD1, PLRG1, PLS3, PML, PNKD, PNN, PNO1, PNPLA6, POLA1, POLA2, POLD1, POLD2, POLD3, POLDIP2, POLDIP3, POLE, POLE2, POLE3, POLQ, POLR1A, POLR1B, POLR1C, POLR2A, POLR2B, POLR2C, POLR2E, POLR2H, POLR2J3, POLR3A, POLRMT, POP1, POP4, PPAN-P2RY11, PPHLN1, PPIA, PPIB, PPIF, PPIH, PPIL2, PPIL3, PPM1G, PPOX, PPP1CA, PPP1CB, PPP1R7, PPP2CA, PPP2R1A, PPP2R2A, PPP2R2D, PPP4C, PPP6C, PPP6R1, PPP6R3, PPT1, PQBP1, PRC1, PRCC, PRDX1, PRDX2, PRDX3, PRDX4, PRDX6, PREB, PRIM2, PRKAR1A, PRKAR2A, PRKCI, PRKCSH, PRKD2, PRKDC, PRMT5, PRPF19, PRPF3, PRPF31, PRPF38A, PRPF4, PRPF40A, PRPF6, PRPF8, PRPS1, PRR14L, PRRC2C, PSAT1, PSIP1, PSMA1, PSMA2, PSMA3, PSMA4, PSMA5, PSMA7, PSMB1, PSMB2, PSMB4, PSMC1, PSMC2, PSMC3, PSMC4, PSMC5, PSMC6, PSMD1, PSMD10, PSMD11, PSMD12, PSMD13, PSMD14, PSMD2, PSMD3, PSMD6, PSMD7, PSMD8, PSME3, PSPC1, PTBP1, PTCD3, PTOV1, PTPN13, PTPN14, PTRH1, PUF60, PYCR1, PYCR2, PYCR3, PYGL, QPCTL, QRICH1, QTRT2, RAB11FIP1, RAB11FIP2, RAB11FIP5, RAB1B, RABL3, RACGAP1, RACK1, RAD17, RAD23B, RAD50, RADX, RAE1, RAF1, RALY, RAN, RANBP1, RANBP2, RANBP9, RANGAP1, RAPGEF6, RARS1, RARS2, RAVER1, RBBP4, RBBP7, RBFA, RBFOX2, RBM14, RBM15, RBM25, RBM26, RBM27, RBM28, RBM34, RBM39, RBM4, RBM42, RBMX, RCC1, RCC2, RCN2, RDX, RECQL4, RFC1, RFC2, RFC3, RFC4, RFC5, RFWD3, RHOA, RHOT2, RICTOR, RIF1, RLIM, RNASEH2A, RNF126, RNF138, RNF2, RNF20, RNF40, RNH1, RNPS1, RO60, RPA1, RPA2, RPA3, RPAP1, RPF2, RPL10, RPL10A, RPL11, RPL12, RPL13, RPL13A, RPL14, RPL15, RPL17, RPL18, RPL18A, RPL19, RPL21, RPL22, RPL22L1, RPL23, RPL23A, RPL24, RPL26, RPL27, RPL27A, RPL28, RPL29, RPL3, RPL30, RPL31, RPL32, RPL35, RPL37A, RPL38, RPL4, RPL5, RPL6, RPL7, RPL7A, RPL8, RPL9, RPLP0, RPLP1, RPLP2, RPN1, RPN2, RPP30, RPP38, RPRD2, RPS10, RPS11, RPS12, RPS13, RPS14, RPS15, RPS15A, RPS16, RPS17, RPS18, RPS19, RPS2, RPS20, RPS23, RPS24, RPS25, RPS26, RPS27, RPS27A, RPS27L, RPS28, RPS3, RPS3A, RPS4X, RPS5, RPS6, RPS6KA1, RPS7, RPS8, RPS9, RPSA, RRBP1, RRM1, RRP12, RRP1B, RSL1D1, RSU1, RTCB, RTEL1, RTRAF, RUVBL1, RUVBL2, S100A7, S100A9, SACK1H, SACM1L, SAE1, SALL2, SAMD1, SAMHD1, SAP130, SAP30, SAP30L, SARS2, SART1, SART3, SAV1, SBF1, SCAF1, SCAF4, SCFD1, SCML2, SCNM1, SCO2, SCRIB, SDF2L1, SDF4, SDHA, SDHB, SEC13, SEC16A, SEC22B, SEC23A, SEC24A, SEC24C, SEC31A, SEC61A1, SEC61A2, SEC63, SENP1, SENP3, SERBP1, SERPINH1, SET, SETD2, SETD5, SETDB1, SF1, SF3A1, SF3A2, SF3A3, SF3B1, SF3B2, SF3B3, SF3B4, SF3B5, SF3B6, SFPQ, SFXN4, SGO2, SHCBP1, SHKBP1, SHMT1, SHMT2, SIN3A, SIN3B, SINHCAF, SIPA1L2, SKIC2, SKIC3, SKIC8, SKP1, SKP2, SLBP, SLC1A5, SLC25A1, SLC25A10, SLC25A11, SLC25A13, SLC25A22, SLC25A3, SLC25A5, SLC25A6, SLC3A2, SLIRP, SLIT2, SLK, SLU7, SLX9, SMARCA1, SMARCA4, SMARCA5, SMARCAD1, SMARCB1, SMARCC1, SMARCD1, SMARCD2, SMARCE1, SMC1A, SMC2, SMC3, SMC4, SMC5, SMC6, SMG8, SMN2, SMTN, SMU1, SNAP47, SND1, SNRNP200, SNRNP40, SNRNP70, SNRPA, SNRPA1, SNRPB, SNRPB2, SNRPC, SNRPD1, SNRPD2, SNRPD3, SNRPE, SNRPF, SNW1, SNX18, SNX2, SNX9, SON, SPAG9, SPART, SPATS2L, SPC24, SPEN, SPICE1, SPNS1, SPTAN1, SPTBN1, SPTLC1, SPTLC2, SPTY2D1, SQSTM1, SRGAP2, SRP68, SRP72, SRP9, SRPRB, SRRM1, SRRM2, SRSF11, SRSF3, SRSF9, SSB, SSBP1, SSR1, SSR3, SSR4, SSRP1, STAG2, STAU1, STIP1, STK4, STMN1, STOML2, STRAP, STRN, STUB1, SUB1, SUCLA2, SUCLG1, SUCLG2, SUDS3, SUGP2, SUGT1, SULF2, SUN2, SUPT16H, SUPT20H, SUPT6H, SYMPK, SYNCRIP, TADA2B, TADA3, TAF1, TAF10, TAF1C, TAF6L, TAF9B, TANGO6, TARDBP, TARS1, TARS2, TASOR, TATDN2, TBC1D10B, TBC1D15, TBC1D4, TBC1D9B, TBCD, TBL1XR1, TBL2, TBL3, TCAF1, TCERG1, TCF25, TCF7, TCOF1, TCP1, TECR, TELO2, TERF2, TERF2IP, TET1, TFAM, TFB2M, TFDP1, TFIP11, TGS1, THAP4, THOC2, THOC3, THOC5, THOC6, THRAP3, THTPA, TICRR, TIGD5, TIMM23, TIMM50, TIPRL, TK1, TKT, TLK2, TM9SF3, TMA16, TMCO1, TMED10, TMEM11, TMEM165, TMEM263, TMEM33, TMOD3, TMPO, TMX3, TNFAIP1, TNPO1, TNRC18, TOLLIP, TOM1, TOMM70, TOP2A, TOP2B, TOP3A, TOR1AIP2, TP53, TPI1, TPM3, TPP1, TPR, TPX2, TRABD, TRAFD1, TRAM1, TRAP1, TRIM25, TRIM27, TRIM28, TRIM37, TRIP12, TRIP13, TRIP6, TRMT10C, TRMT112, TRMT1L, TRMT2A, TRMT44, TRMT6, TRO, TRPT1, TRRAP, TSC2, TSEN34, TSNAX, TSPYL1, TSPYL2, TSR1, TSSC4, TTC27, TTC4, TTF2, TTK, TUBA1A, TUBA1B, TUBA1C, TUBA4A, TUBAL3, TUBB, TUBB2A, TUBB2B, TUBB3, TUBB4A, TUBB4B, TUBB6, TUBB8, TUBG1, TUBGCP2, TUBGCP3, TUFM, TXN, TYK2, U2AF1, U2AF2, U2SURP, UBAP2L, UBE2G2, UBE2S, UBE3C, UBN1, UBN2, UBR4, UBR5, UBTF, UBXN1, UGGT1, UGGT2, UMPS, UNC45A, UPF1, UPF3B, UQCRC2, URB1, USP1, USP11, USP16, USP19, USP22, USP33, USP39, USP7, USP9X, UTP11, UTP14A, UTP15, UTP18, UTP4, VAPA, VARS1, VAT1, VBP1, VCP, VDAC2, VIM, VPS13A, VPS33A, VPS4A, VPS53, VWA8, WAPL, WARS1, WASHC2C, WBP11, WDR11, WDR18, WDR20, WDR26, WDR3, WDR33, WDR36, WDR48, WDR5, WDR59, WDR6, WDR62, WDR75, WDR76, WDR77, WDR82, WIZ, WNK1, WRNIP1, WT1, WTAP, WWP1, WWP2, XAB2, XPC, XPO1, XPO5, XPOT, XRCC5, XRCC6, XRN1, XRN2, YARS1, YBX1, YBX3, YEATS2, YEATS4, YME1L1, YTHDC2, YTHDF2, YWHAB, YWHAE, YWHAG, YWHAQ, YWHAZ, YY1AP1, ZBED5, ZC3H11A, ZC3H18, ZC3H3, ZC3HAV1, ZFC3H1, ZFP36L1, ZKSCAN1, ZKSCAN8, ZMYM3, ZNF100, ZNF195, ZNF226, ZNF24, ZNF281, ZNF318, ZNF324, ZNF430, ZNF451, ZNF460, ZNF512, ZNF566, ZNF574, ZNF629, ZNF638, ZNF644, ZNF655, ZNF746, ZNF92, ZNHIT3, ZNHIT6, ZWINT, ZXDC, ZZEF1
Column: pone.0259128.s010.xlsx-BRMS1_wt_5-Unnamed_0; pone.0259128.s010.xlsx-BRMS1_wt_5-Unnamed_38
Caption: tag alone. A total of 15 purifications were completed and 5085 prey proteins identified (**S1 File**)  (XLSX)  Click here for additional data file

Paper: PMC8598058 (part 3 of 6)
